Source: Rummagene, which extracts columns of genes from supplementary tables. Genes are given as human symbols even where the study used another organism, and not in the table's order.

Genes (5): CCL17 CCR3 IL13 IL4 IL5
Column: molecules-30-01795.nxml-Table_3-Gene

Paper: PMC12029468
